Paper: PMC11791511
Source: Rummagene, which extracts columns of genes from supplementary tables. Genes are given as human symbols even where the study used another organism, and not in the table's order.

Column: sj-xlsx-2-cns-10.1177_11795735241286821.xlsx-Full_DEGs_list-Gene_name
Genes (57): AHSA1, AIF1, ARPC3, ATP5ME, ATP6V1D, ATP6V1E1, BIRC5, BUD31, CDC26, CFDP1, CLTA, DNAJA1, DNAJC8, FAM32A, H2AZ1, HBA1, HBA2, HNRNPH2, HSP90AA1, IGBP1, LSM3, MAGOH, MANF, MPIG6B, MRPL51, MT-ND1, MT-ND5, MT-ND6, NCAPG2, NDUFA1, NDUFB3, NDUFS5, NRGN, OGFOD2, PARK7, PFDN2, PPP1R35, PRDX1, PSMB6, RBM8A, RPL22, RPL36AL, RPS23, SH3BGRL3, SNF8, SNW1, SRP14, SYF2, TAF12, TAF1D, TGFB1, TMSB10, TXN, UFC1, UQCRB, UQCRH, ZMAT2
